Paper: PMC11093992
Gene lists read by software from the paper's tables and supplementary files (Rummagene). Names were converted to human gene symbols, whatever the organism studied; row order is not kept.

Column: 41598_2024_Article_61751.nxml-Table_3-Genes; 41598_2024_Article_61751.nxml-Table_4-Genes; 41598_2024_61751_MOESM1_ESM.docx-0-Gene_symbol
Genes (20): C3, IL17A, BCL6, BMP6, CXCL9, CD40, SYK, CXCL10, MMP19, CCL3, MMP2, TNFRSF11B, TIMP2, CXCL1, IL15, CCR1, CXCL12, CCL4, TIMP1, CCL2
